Paper: PMC6907233
Gene lists read by software from the paper's tables and supplementary files (Rummagene). Names were converted to human gene symbols, whatever the organism studied; row order is not kept.

Column: 13023_2019_Article_1189.nxml--Gene
Caption: “pathogenic”, “likely pathogenic”, “of uncertain significance”, “likely benign” or “benign” (respectively classes 5 to **1**)  Pathogenic variants and VUS identified from 2015 to 2018 in our laboratory by NGSPYCR1RECQL4ALDH18A1TFAP2AGORABPM2 PP3 PP5PVS1 PM2 PP3 PP5ERCC6WRNCOL5A1PIK3R1LMNALEMD3PRDM5GJA1COL1A2SYNE1ATRCOL1A1COL5A2c.20632_20634delinsGAAELNTNXBFBN1ACAN
Genes (22): ACAN ALDH18A1 ATR COL1A1 COL1A2 COL5A1 COL5A2 ELN ERCC6 FBN1 GJA1 GORAB LEMD3 LMNA PIK3R1 PRDM5 PYCR1 RECQL4 SYNE1 TFAP2A TNXB WRN
